Paper: PMC1779591
Source: Rummagene, which extracts columns of genes from supplementary tables. Genes are given as human symbols even where the study used another organism, and not in the table's order.

Column: gb-2006-7-8-r75.nxml--Unnamed_4
Caption: for specific so-called 'optimal' codons [62,63]. Using the codon usage tables for the top **5**  Candidate optimal codons in five species, determined as frequency increase by increased expression levelaTSCCACCTCAAAGACGAAGCTCAAGTACTGTATAC
Genes (8): QPCT, GLS, GGCT, MPG, ATM, MITF, GUCY2C, TGM2

Column: gb-2006-7-8-r75.nxml--Unnamed_5
Genes (7): GLS, MPG, ATM, GCA, GUCY2C, TGM2, GAA

Column: gb-2006-7-8-r75.nxml--Unnamed_15
Genes (7): TSHZ1, FLVCR2, ITGA2B, CGA, AGA, FBN2, AGT
